Paper: PMC8374152 (part 2 of 2)
Gene lists read by software from the paper's tables and supplementary files (Rummagene). Names were converted to human gene symbols, whatever the organism studied; row order is not kept.

Column: Table_5.XLSX-T_6h-vs-T_9h_genes_filter_annot-Unnamed_9
Genes (2375): A1CF, A2M, A2ML1, AADAC, AAMP, AARS1, ABCA1, ABCA12, ABCA13, ABCA4, ABCA5, ABCA9, ABCB1, ABCB4, ABCC10, ABCC2, ABCC8, ABCC9, ABCD2, ABCG1, ABCG4, ABHD1, ABHD11, ABHD2, ABHD6, ABHD8, ABI3, ABI3BP, ABL2, ABLIM1, ABTB2, ABTB3, ACAN, ACAT2, ACE, ACE2, ACIN1, ACLY, ACOD1, ACOT1, ACOX2, ACSL1, ACSL3, ACSL4, ACSL5, ACSM4, ACSS1, ACTC1, ACTG2, ACVR2B, ACVRL1, ADAM12, ADAM19, ADAM28, ADAMTS1, ADAMTS10, ADAMTS12, ADAMTS13, ADAMTS15, ADAMTS17, ADAMTS19, ADAMTS2, ADAMTS3, ADAMTS5, ADAMTS6, ADAMTS8, ADAMTS9, ADAMTSL1, ADAMTSL2, ADARB1, ADCY1, ADCY8, ADCY9, ADGB, ADGRB3, ADGRD1, ADGRD2, ADGRF5, ADGRG2, ADGRG7, ADORA1, ADORA2B, ADORA3, ADRA1A, ADRA1B, ADRA2A, ADRA2C, ADRB1, AFAP1, AFAP1L1, AFF2, AFF3, AGBL1, AGBL5, AGT, AGTPBP1, AGTR2, AGTRAP, AK8, AK9, AKAP11, AKAP6, AKAP9, AKNA, AKT1, ALAS1, ALCAM, ALDH1A1, ALDH1A3, ALDH5A1, ALDH8A1, ALKBH2, ALPK1, ALPK3, AMH, AMOTL2, ANGPT1, ANGPT2, ANGPTL1, ANKDD1A, ANKFN1, ANKIB1, ANKRD10, ANKRD16, ANKRD24, ANKRD29, ANKRD44, ANKRD49, ANKRD6, ANKRD60, ANKRD9, ANKS1B, ANO1, ANO10, ANO3, ANO5, ANO6, ANPEP, ANTXR1, ANTXR2, AOX1, AP1S3, AP3B1, AP3B2, APBA1, APC, APCDD1L, APLF, APOA1, APOB, APOLD1, APPL2, AQP1, AQP3, AQP9, AR, ARAP2, ARG2, ARHGAP18, ARHGAP19, ARHGAP22, ARHGAP25, ARHGAP40, ARHGAP42, ARHGAP5, ARHGDIG, ARHGEF3, ARHGEF37, ARHGEF38, ARHGEF40, ARID4B, ARL11, ARL13B, ARMC7, ARMC9, ARPC1B, ARRDC3, ARRDC4, ARSJ, ASAH1, ASAH2, ASB1, ASCL4, ASH1L, ASPG, ASPH, ASPN, ASS1, ATAD2B, ATCAY, ATF3, ATIC, ATL1, ATP10A, ATP11A, ATP1B1, ATP2C2, ATP6V0D2, ATP6V1C2, ATP6V1D, ATP7A, ATRNL1, ATRX, B2M, B3GAT1, B3GNT4, B3GNT7, B3GNT9, B4GALNT3, B4GALNT4, B4GALT6, B9D1, BACE2, BACH1, BANK1, BAZ1A, BAZ2B, BBOX1, BCAS1, BCAS4, BCL11B, BCL2A1, BDH2, BDKRB1, BDKRB2, BDP1, BHLHE40, BHMT, BICD1, BIRC7, BLK, BLNK, BLOC1S6, BLTP1, BLVRA, BMF, BMP1, BMP4, BMP6, BMPER, BNC1, BOD1L1, BRD7, BRF2, BRINP3, BRWD1, BRWD3, BST1, BTBD8, BTC, BTG1, BTG2, BUD23, C1QA, C1QB, C1QC, C1QTNF1, C1QTNF12, C1QTNF2, C1QTNF6, C1R, C1S, C3AR1, C5, C8G, CA2, CAB39L, CACNA1D, CACNA2D3, CAD, CADPS2, CALCR, CALCRL, CALHM2, CALM1, CAMK1D, CAMK1G, CAPN3, CAPRIN2, CARD11, CARD9, CASP7, CASR, CASZ1, CAV2, CBFA2T3, CBLB, CBLN2, CBX2, CCBE1, CCDC112, CCDC126, CCDC134, CCDC169, CCDC171, CCDC177, CCDC3, CCDC30, CCDC39, CCDC40, CCDC57, CCDC66, CCDC68, CCDC82, CCDC85A, CCDC86, CCDC88A, CCL19, CCL20, CCN4, CCNA1, CCND3, CCPG1, CCR4, CCR7, CD2, CD274, CD34, CD3E, CD40, CD44, CD5, CD59, CD80, CD81, CD82, CD83, CD96, CDA, CDC25A, CDC42BPA, CDC42BPB, CDCA3, CDCP1, CDH1, CDH11, CDH17, CDH2, CDH22, CDH5, CDH6, CDHR5, CDK18, CDK5RAP2, CDKL1, CDKN1A, CDKN1B, CDR2L, CDT1, CELF2, CEMIP, CENPI, CENPL, CENPM, CENPN, CENPO, CEP126, CEP152, CEP250, CEP290, CEP85L, CERK, CFAP100, CFAP184, CFAP251, CFAP43, CFAP52, CFAP91, CFH, CGNL1, CHD1, CHD9, CHDH, CHEK1, CHGA, CHKA, CHL1, CHMP2B, CHN2, CHODL, CHP1, CHRDL1, CHRDL2, CHRM2, CHRM4, CHRNA4, CHRNA5, CHST11, CHST15, CHST2, CHST9, CHSY3, CHTF18, CIAO1, CIB1, CIB2, CIDEA, CILP, CIRSR, CITED2, CKAP4, CKS2, CLCN4, CLDN1, CLDN16, CLEC3B, CLMN, CLMP, CLSTN3, CLTRN, CLVS2, CMAS, CMBL, CMIP, CMKLR2, CMTM8, CMYA5, CNKSR1, CNNM2, CNP, CNPPD1, CNR1, CNRIP1, CNTLN, CNTN4, CNTNAP2, CNTNAP5, COBL, COG2, COG4, COL11A1, COL12A1, COL19A1, COL1A1, COL1A2, COL20A1, COL21A1, COL22A1, COL2A1, COL3A1, COL4A1, COL4A2, COL4A3, COL4A4, COL5A1, COL5A2, COL6A1, COL6A2, COL6A3, COL6A6, COL9A1, COL9A2, COL9A3, COLEC10, COMP, COMT, COQ2, COQ6, COQ8A, CORIN, CPA1, CPA2, CPAMD8, CPB1, CPE, CPEB3, CPEB4, CPM, CPN1, CPNE8, CPXM2, CPZ, CRACDL, CREB3L1, CREBL2, CREBRF, CREM, CRH, CRHR2, CRIP1, CRIP2, CRISPLD1, CRISPLD2, CRMP1, CRYBB1, CRYL1, CSF1, CSF3R, CSGALNACT1, CSNK1G3, CSPG4, CSRP1, CST7, CSTF2, CTHRC1, CTNNA2, CTNNA3, CTNNAL1, CTPS1, CTSK, CTSL, CTSS, CTU2, CTXN1, CWF19L2, CWH43, CXCL14, CYGB, CYSLTR2, CYTL1, DACH1, DACH2, DACT2, DAP, DAP3, DAW1, DBF4, DCBLD1, DCDC2, DCHS1, DCHS2, DCN, DCTN1, DCUN1D4, DCX, DDC, DDHD1, DDHD2, DDIT4, DDR2, DDX60, DEF6, DENND2C, DENND4A, DEPDC7, DEPTOR, DEUP1, DGKH, DGUOK, DHODH, DHRS12, DHRS3, DIO2, DIRAS1, DISC1, DISP3, DKK2, DLC1, DLGAP1, DLK1, DLL4, DLX5, DMD, DMGDH, DMXL1, DNA2, DNAAF1, DNAAF2, DNAH10, DNAH12, DNAH17, DNAH3, DNAH7, DNAH9, DNAJC1, DNAJC12, DNAJC13, DNER, DNM3, DNMT3B, DNPEP, DOCK2, DOCK8, DOCK9, DONSON, DPEP2, DPF3, DPH1, DPM2, DPP10, DPP4, DPP6, DPP7, DPYSL4, DRAM2, DRAXIN, DRC1, DRC7, DRC9, DRD1, DRD4, DSC2, DSCAM, DSCAML1, DSG2, DSP, DST, DTL, DTWD1, DUOX2, DUOXA2, DUSP10, DUSP16, DUSP3, DUSP6, DYNC1I1, DYNC2H1, DYNC2I1, DYNC2LI1, DYNLT3, DYTN, DZIP1, DZIP1L, E2F1, E2F7, EAF2, EBAG9, EBF1, ECE1, ECM2, EDARADD, EDEM2, EDN1, EDN3, EDNRA, EDNRB, EEF1A2, EEF2K, EFEMP1, EFNB2, EGR3, EHBP1, EHF, EHHADH, EIF2AK2, EIF4E3, ELAPOR1, ELF3, ELFN2, ELMO1, ELMOD1, ELOVL1, ELOVL2, ELOVL7, EMB, EMG1, EMILIN2, EML6, ENDOG, ENO2, ENOPH1, ENOX1, ENPEP, ENPP3, ENPP4, ENTPD3, EOGT, EPB41L3, EPCAM, EPHA3, EPHA7, EPHB2, EPN3, EPPK1, EPRS1, EPS8L2, EPSTI1, ERAP1, ERBIN, ERCC6L2, ERO1A, ESCO2, ESPL1, ESRP1, ESRRB, ETAA1, ETFBKMT, ETNPPL, ETS1, ETV1, ETV6, EVA1A, EVI2B, EVPL, EXOC3L1, EXOC3L4, EXOSC2, EYA1, EYA2, EZR, F13A1, F2RL1, F3, F5, F8, FA2H, FAAH2, FABP2, FABP6, FADS1, FADS6, FAH, FAHD1, FAM107A, FAM110C, FAM114A1, FAM135A, FAM171A2, FAM180B, FAM184B, FAM20C, FAM217B, FAM3C, FAM3D, FAM81A, FANCA, FANCD2, FANCE, FANCG, FANCI, FAP, FASTKD4, FAT3, FAXC, FBLN1, FBLN2, FBLN5, FBN1, FBN2, FBP1, FBXL15, FBXL2, FBXO25, FBXO32, FBXO4, FBXO41, FCGBP, FCHSD2, FDFT1, FDPS, FER, FERMT1, FGD3, FGD5, FGD6, FGF18, FGF19, FGF2, FGF7, FGFBP1, FGFRL1, FGG, FGL2, FHL1, FHOD3, FIBIN, FIGNL1, FILIP1, FILIP1L, FKBP10, FKBP1B, FKBP7, FKBP9, FLAD1, FLII, FLRT2, FLRT3, FMN2, FMNL1, FMO3, FMO4, FNBP1L, FNDC1, FNDC3A, FNTA, FOSB, FOXF1, FOXI3, FOXJ1, FOXM1, FOXP1, FOXP2, FREM2, FRK, FRMD3, FRMD4B, FSD1L, FSHR, FSIP1, FSTL5, FYB1, FYCO1, FZD10, FZD2, FZD3, FZD4, FZD8, FZD9, GAB2, GABRA4, GABRA5, GABRB3, GAD2, GAL3ST1, GALC, GALE, GALK2, GALNT15, GALNT17, GALNT2, GALNT3, GALNT5, GALNT9, GAMT, GANAB, GANC, GAP43, GAS2, GAS6, GATA6, GBGT1, GBX2, GCAT, GCC2, GCLC, GCNT7, GDAP1L1, GDNF, GDPD2, GEM, GFPT2, GFRA1, GHRHR, GHRL, GINM1, GINS1, GINS2, GINS4, GIT2, GJB3, GJB7, GJC1, GK, GLDC, GLI1, GLI2, GLI3, GLIPR1, GLRX, GLT1D1, GLT8D2, GLUL, GMIP, GNAI1, GNB3, GOLGA1, GOLGB1, GOLIM4, GOLM2, GP5, GPA33, GPAT4, GPC3, GPD1, GPER1, GPLD1, GPR132, GPR137B, GPR139, GPR143, GPR146, GPR171, GPR174, GPR19, GPR3, GPR34, GPR37, GPR65, GPR68, GPR82, GPR85, GPRC5A, GPRC5B, GPX3, GPX4, GPX7, GRAMD2A, GRAMD2B, GREB1, GREB1L, GREM2, GRHL1, GRHL2, GRIA4, GRIK4, GRIN2A, GRIN2C, GRIN3B, GRK5, GRM3, GRM8, GRP, GSDME, GSG1, GSR, GSTO1, GUCY1A1, GXYLT2, GYS2, HACE1, HAND1, HAO2, HAPLN1, HAPLN3, HAS2, HAVCR1, HBP1, HCK, HCLS1, HCN4, HDAC11, HECTD2, HEG1, HELZ2, HEMK1, HEY2, HGF, HHEX, HHIP, HHIPL2, HIC1, HIF1A, HIVEP1, HIVEP3, HKDC1, HMCN1, HMG20B, HMGN2, HOMER2, HORMAD2, HOXA10, HOXA3, HOXA7, HOXB3, HOXB4, HOXB5, HOXB6, HOXB7, HOXD11, HOXD9, HPCA, HPGD, HPGDS, HPSE, HRH1, HS1BP3, HS3ST5, HS6ST1, HSBP1L1, HSD11B2, HSPB7, HTR1B, HTR2A, HTR2B, HTR4, HTRA1, HVCN1, HYKK, ICAM1, ICOS, ICOSLG, IDNK, IFNAR1, IFNGR1, IFT54, IFT88, IGDCC3, IGDCC4, IGF1, IGF2, IGF2BP1, IGF2R, IGFBP1, IGFBP4, IGFBP7, IGSF10, IGSF6, IKBIP, IKZF1, IL10RA, IL10RB, IL12B, IL13RA1, IL15, IL16, IL17C, IL17REL, IL18R1, IL18RAP, IL1R2, IL20RA, IL21R, IL22RA1, IL22RA2, IL23R, IL2RB, IL2RG, IL33R, IL6, IL7, IL7R, IMPDH2, IMPG1, INHBA, INHBB, INPP4A, INPP5D, INSC, INVS, IQCE, IQCH, IQGAP3, IQSEC3, IRAG2, IRAK2, IRAK4, IRF4, IRF6, ISLR, ISLR2, ISM1, ITGA1, ITGA2, ITGA4, ITGA6, ITGA8, ITGAD, ITGAE, ITGAV, ITGB2, ITGB6, ITIH2, ITIH3, ITIH5, ITM2C, ITPR3, ITPRIP, ITSN1, IYD, JAG1, JAG2, JAK2, JAML, JARID2, JCAD, JMJD1C, JPH1, JPH3, JUP, KANSL2, KCNA6, KCNB1, KCNC1, KCNE4, KCNE5, KCNF1, KCNG2, KCNH1, KCNIP1, KCNIP2, KCNIP4, KCNJ2, KCNJ4, KCNJ5, KCNJ8, KCNJ9, KCNK1, KCNK12, KCNK17, KCNK2, KCNMB2, KCNMB4, KCNQ2, KCNS1, KCNT1, KCNU1, KCNV1, KCTD15, KCTD4, KDM1B, KDM7A, KERA, KIAA0319, KIAA1217, KIDINS220, KIF13B, KIF16B, KIF17, KIF18B, KIF21B, KIF25, KIF26A, KIF5B, KIFC3, KITLG, KL, KLF13, KLF15, KLF3, KLF6, KLHDC8A, KLHL29, KLHL5, KLHL6, KMT5B, KNDC1, KRT15, KRT19, KRT6C, KRTCAP3, LACC1, LAD1, LAMA4, LAMB1, LAMC2, LAMP3, LANCL1, LAPTM4A, LAPTM5, LCA5, LCP1, LCP2, LDB2, LDHB, LDLRAD1, LEF1, LGALS3, LGI2, LHCGR, LHFPL3, LHX2, LIMD1, LIN28B, LMBRD1, LMOD3, LMTK1, LNX1, LNX2, LONRF3, LOX, LOXL1, LOXL2, LOXL3, LPAR5, LPCAT2, LRAT, LRATD1, LRFN5, LRP1, LRP11, LRP1B, LRRC1, LRRC17, LRRC31, LRRC32, LRRC34, LRRC39, LRRC42, LRRC52, LRRC7, LRRC73, LRRC8B, LRRFIP1, LRRK1, LRRK2, LRRN1, LRRN3, LRTM2, LSP1, LTBP2, LTC4S, LTN1, LUM, LUZP2, LY75, LY96, LYN, LYPD6B, LYVE1, MAB21L1, MACROD2, MAD2L1, MAF, MAFG, MAGI1, MAK, MALL, MAML2, MAMLD1, MANSC1, MAOA, MAP1A, MAP2K2, MAP3K15, MAP3K6, MAP3K7CL, MAP3K8, MAP4K4, MAP4K5, MAP7D2, MAPK10, MAPK11, MAPK6, MARCKSL1, MARCO, MAT1A, MATK, MATN2, MB, MBNL2, MBOAT1, MBP, MCC, MCF2, MCF2L, MCM10, MCM2, MCM3, MCM5, MCTP1, MDFI, MDFIC, MDGA2, MDK, ME1, MECOM, MEGF10, MEGF6, MEIKIN, MEIS1, MEIS2, MELTF, MEP1A, MERTK, METAP1D, METRNL, METTL13, METTL27, MFAP2, MFAP3L, MFNG, MFSD11, MFSD12, MGAT4A, MGLL, MGMT, MGP, MGST2, MIA2, MICALL2, MIEF1, MIER3, MIS12, MITF, MKNK1, MKX, MLKL, MLPH, MLST8, MLXIPL, MMAA, MMACHC, MME, MMEL1, MMP1, MMP11, MMP13, MMP16, MMP17, MMP2, MMP23B, MMP24, MMP27, MMP3, MMP7, MMP9, MMRN2, MMS19, MOCOS, MOCS1, MOGAT2, MORC3, MORN4, MOXD1, MPDZ, MPHOSPH8, MPO, MPP3, MPPE1, MPZL2, MPZL3, MRAP2, MRM3, MRPL27, MRPL35, MRPL41, MRPL55, MRPS11, MRPS26, MSH4, MSH6, MSI1, MSLN, MSRA, MSRB3, MTDH, MTFR2, MTG1, MTHFR, MTM1, MTMR2, MTMR9, MTRF1L, MUC5AC, MUTYH, MXD4, MXI1, MXRA5, MXRA8, MYADML2, MYB, MYBL2, MYBPC1, MYC, MYH10, MYH11, MYH7B, MYLIP, MYLK, MYLK3, MYO10, MYO16, MYO1B, MYO1D, MYO1E, MYO1G, MYO3A, MYO6, MYO7A, MYO9B, MYOC, MYOF, MYOM3, MYOT, MYRF, MYRIP, N4BP2, N4BP3, NADK, NAGLU, NAIF1, NAPG, NAPRT, NAV3, NBEA, NCALD, NCAM2, NCAPD2, NCAPD3, NCF1, NCF2, NCF4, NCKAP5, NCOA7, NDNF, NDP, NDST4, NECAB1, NECAP2, NEFL, NEFM, NEIL3, NEK3, NEK6, NELL1, NEMP1, NEURL1, NEXMIF, NFAM1, NFASC, NFATC1, NFIA, NFKB1, NFKBIZ, NGEF, NGF, NHS, NHSL2, NIBAN1, NID2, NINJ1, NINJ2, NIP7, NIPAL2, NIPSNAP1, NKAIN2, NKTR, NLE1, NLGN1, NLGN3, NLRC5, NMI, NMRK1, NOAZFP, NOB1, NOS2, NOX1, NOX3, NPAS2, NPAS3, NPM3, NPTX2, NPY, NR1H4, NR2F2, NR3C2, NR4A2, NR4A3, NR5A2, NRBP2, NREP, NRG4, NRIP1, NRIP2, NRROS, NSDHL, NSMCE4A, NSRP1, NT5DC1, NTF3, NTMT1, NTNG2, NTS, NUAK1, NUCB2, NUDT16L1, NUGGC, NUMB, NUP160, NUP210L, NUP35, NWD2, NXPH1, NXPH2, OAF, OAT, OCA2, OCSTAMP, ODAD2, ODAD4, OGFRL1, OGN, OIP5, OLFM2, OLFML1, OLFML2B, OMD, OMG, OPRM1, OPTN, ORC6, OSBPL2, OSBPL5, OSBPL8, OSGIN1, OSGIN2, OSMR, OSR1, OSR2, OTOA, OTOF, OTOG, OTUD3, OVOL2, OXCT1, OXR1, P2RX4, P2RX5, P2RY1, P2RY14, P2RY8, P3H2, P3H3, P4HA1, P4HA2, PAAF1, PADI1, PADI2, PADI3, PAK5, PALM2AKAP2, PAMR1, PANX1, PAPPA, PAPPA2, PAQR8, PARD6B, PARP8, PARVG, PATJ, PBK, PCBP4, PCDH18, PCDH19, PCDH20, PCDH8, PCIF1, PCLO, PCMTD1, PCMTD2, PCNT, PCSK1, PCSK2, PCSK5, PCSK6, PCSK7, PCSK9, PCYOX1L, PDCD1LG2, PDCD2L, PDCD4, PDE10A, PDE1C, PDE3A, PDE3B, PDE4D, PDE5A, PDE7B, PDGFC, PDGFD, PDGFRA, PDLIM3, PDLIM4, PDPN, PDZK1IP1, PDZRN3, PECAM1, PELI2, PENK, PEX13, PFDN1, PFKFB4, PGBD5, PGLS, PGR, PHACTR2, PHC2, PHF19, PHYHD1, PHYHIPL, PI15, PIBF1, PID1, PIERCE2, PIEZO2, PIGV, PIK3AP1, PIK3C2G, PIK3CB, PIK3CG, PIK3R3, PIK3R5, PIM1, PITPNM2, PITX2, PITX3, PIWIL1, PKD2L2, PKDCC, PKIA, PKP1, PKP2, PLA2G12B, PLA2G3, PLA2G4A, PLA2G4F, PLA2G6, PLAT, PLAU, PLCB4, PLCD1, PLCG2, PLCH2, PLCL1, PLCXD1, PLCXD2, PLEC, PLEK, PLEKHA5, PLEKHA6, PLEKHH1, PLEKHH2, PLEKHO2, PLEKHS1, PLK1, PLLP, PLOD1, PLPP1, PLPP3, PLPP4, PLS1, PLXDC2, PLXNA2, PLXNB1, PLXND1, PMEPA1, PNLDC1, PNPLA8, PNRC1, PODN, PODXL, POFUT4, POGLUT3, POLE, POLK, POLQ, POLR1B, PON2, POSTN, POU2F3, POU6F2, PPARA, PPARGC1A, PPCDC, PPFIA2, PPFIBP2, PPIL4, PPL, PPM1H, PPM1J, PPP1R16B, PPP2R3B, PPRC1, PRC1, PRDM1, PRDM16, PRDM5, PRELP, PREX1, PRG4, PRICKLE1, PRICKLE2, PRIMA1, PRKAA1, PRKAA2, PRKAR2B, PRKCQ, PRKD1, PRKDC, PRMT7, PROKR2, PROS1, PROSER2, PROX1, PRR11, PRRX1, PRSS23, PRSS35, PRUNE2, PSMD9, PSTPIP1, PSTPIP2, PTAFR, PTAR1, PTCHD1, PTGER2, PTGER4, PTGES, PTGFR, PTGS1, PTGS2, PTH1R, PTK2B, PTN, PTPN14, PTPN22, PTPRC, PTPRE, PTPRG, PTPRN2, PTPRO, PTPRQ, PTPRT, PTPRU, PTX3, PUS10, PUSL1, PXDN, PXYLP1, QPCT, QSER1, QSOX2, RAB11FIP4, RAB20, RAB27B, RAB31, RAB33B, RAB39A, RAB3B, RAB3IP, RAB44, RAB4A, RABEPK, RAC2, RAC3, RACGAP1, RAD50, RAI14, RALY, RAMP2, RANBP3L, RAP1A, RAP1GAP2, RAPGEF4, RAPGEF5, RAPH1, RAPSN, RARB, RASD1, RASD2, RASGRF1, RASGRP1, RASSF2, RASSF3, RASSF6, RASSF9, RB1CC1, RBM41, RBM43, RBM44, RBM47, RBM48, RBP5, RBP7, RBPMS, RBSN, RCAN1, RCAN2, RCAN3, RCN1, RD3, RELN, REM1, REPS2, RERG, RET, REV3L, RFC4, RFC5, RFESD, RFFL, RFK, RFLNA, RFTN1, RGS1, RGS11, RGS14, RGS16, RGS18, RGS2, RGS22, RGS3, RGS4, RHBDL3, RHCG, RHOBTB3, RHOH, RHOJ, RHPN2, RIBC2, RICTOR, RIGI, RIMBP2, RIMS1, RIMS2, RIN3, RIPK2, RIPOR2, RLF, RNASEL, RND3, RNF11, RNF144B, RNF150, RNF152, RNF208, RNF213, RNF25, ROBO1, ROBO4, ROCK1, RPAP2, RPGR, RPGRIP1L, RPL14, RPS6KA5, RPS6KL1, RRAD, RRM2, RRP12, RRP7A, RSPO3, RTN4RL1, RTTN, RUBCN, RUBCNL, RUNDC3B, RUNX1, RUNX3, RUSC2, RXFP1, RYR2, RYR3, S1PR1, S1PR3, SACK1B, SACK1C, SACK1G, SACK1H, SACS, SALL1, SAMD12, SAMD9, SAMSN1, SANBR, SARM1, SASH3, SAXO1, SBK1, SCAMP1, SCEL, SCHIP1, SCIN, SCLT1, SCN2B, SCNM1, SCNN1B, SCRN1, SCT, SCUBE1, SCUBE2, SCUBE3, SDC1, SDK2, SEC23A, SEC62, SELE, SELENON, SELENOP, SEMA3C, SEMA3D, SEMA3E, SEMA4B, SEMA6D, SENP8, SERINC5, SERPINB1, SERPINB12, SERPIND1, SERPINE2, SERPINF1, SESN3, SETD4, SETD6, SEZ6L, SF3B3, SF3B4, SFN, SFRP1, SFRP2, SFRP4, SGCD, SGCG, SGIP1, SGMS2, SGPL1, SGPP2, SH3BGR, SH3BGRL, SH3BGRL2, SH3BP1, SH3BP2, SH3GLB2, SH3PXD2A, SHANK2, SHANK3, SHC1, SHC3, SHKBP1, SHROOM1, SHROOM3, SHTN1, SIDT1, SIK2, SINHCAF, SIPA1L2, SIVA1, SKA1, SLA, SLA2, SLC10A2, SLC10A4, SLC12A2, SLC12A4, SLC12A8, SLC13A1, SLC13A3, SLC13A5, SLC14A2, SLC15A1, SLC16A10, SLC16A4, SLC16A6, SLC16A7, SLC16A9, SLC17A5, SLC18A2, SLC19A2, SLC19A3, SLC1A2, SLC1A7, SLC22A16, SLC22A23, SLC22A3, SLC22A5, SLC24A4, SLC25A10, SLC25A28, SLC25A29, SLC25A32, SLC25A47, SLC26A3, SLC26A4, SLC26A5, SLC27A1, SLC28A3, SLC29A1, SLC2A5, SLC34A2, SLC35D3, SLC35E3, SLC35F3, SLC37A1, SLC37A2, SLC38A11, SLC38A4, SLC38A6, SLC39A11, SLC39A12, SLC39A8, SLC3A1, SLC41A2, SLC44A3, SLC45A3, SLC45A4, SLC46A2, SLC46A3, SLC4A4, SLC4A8, SLC5A1, SLC5A11, SLC6A14, SLC6A17, SLC6A2, SLC6A6, SLC9A5, SLC9A8, SLC9A9, SLC9D1, SLCO2A1, SLCO3A1, SLCO4A1, SLCO4C1, SLF2, SLFN5, SLIT2, SLIT3, SLK, SMAD1, SMAD6, SMAD9, SMARCA1, SMARCAL1, SMC5, SMC6, SMCHD1, SMIM14, SMIM18, SMOX, SMURF1, SMYD1, SMYD5, SNAI2, SNAP23, SNAP29, SNAPC1, SNRPE, SNTB1, SNX10, SNX20, SOCS2, SORBS2, SORCS2, SOWAHD, SOX13, SOX7, SOX8, SOX9, SPAG17, SPAG6, SPATA13, SPATA4, SPATA7, SPECC1, SPEF2, SPHKAP, SPI1, SPINT1, SPIRE1, SPOCK1, SPP1, SPRY1, SPRY2, SPRY3, SPSB1, SPTBN5, SPTLC1, SPTLC3, SPTY2D1, SQOR, SQSTM1, SRBD1, SREK1, SRF, SRRT, SRSF7, SSPN, SSTR1, SSTR3, SSUH2, ST3GAL5, ST6GAL2, ST6GALNAC2, ST8SIA6, STAR, STARD13, STARD7, STARD9, STAT1, STC1, STC2, STEAP1, STEAP2, STEAP3, STEAP4, STIL, STING1, STK16, STK17A, STK32B, STMN2, STOML3, STON2, STOX1, STRA6, STRADA, STS, STX11, STX17, SUCLG2, SUCNR1, SULF1, SUSD4, SUSD5, SV2A, SVEP1, SVIL, SYBU, SYCP3, SYK, SYN3, SYNDIG1, SYNDIG1L, SYNE3, SYNJ2, SYT16, SYT17, SYT2, SYT4, SYT6, SYT9, SYTL3, SYTL4, SYTL5, TAAR2, TAAR5, TAF1B, TAGAP, TAL1, TAP2, TATDN3, TAX1BP1, TBC1D10A, TBC1D2, TBL1XR1, TBX18, TBX2, TBXAS1, TC2N, TCAF2, TCF7L1, TCF7L2, TCP11L1, TCP11L2, TDRP, TEAD4, TEK, TEKT2, TENM1, TENM3, TENT5C, TERT, TEX2, TFAP2C, TFEC, TFPI2, TG, TGFA, TGFBI, TGFBR2, TGFBR3, TGM2, TGM4, THBS2, THBS3, THEMIS, THEMIS2, THNSL2, THRB, THSD1, THSD7A, TIE1, TIFA, TIMP3, TK1, TKFC, TLDC2, TLL1, TLL2, TLN1, TLN2, TLNRD1, TLR5, TLR7, TM6SF1, TM9SF3, TMC3, TMCC3, TMCO6, TMEM100, TMEM106A, TMEM108, TMEM117, TMEM130, TMEM140, TMEM156, TMEM161A, TMEM178B, TMEM258, TMEM26, TMEM47, TMEM50B, TMEM52, TMEM64, TMOD3, TMPRSS6, TNC, TNFAIP3, TNFAIP6, TNFRSF11B, TNFRSF13B, TNFRSF18, TNFRSF1B, TNFRSF4, TNFRSF8, TNFRSF9, TNFSF10, TNFSF13B, TNFSF15, TNFSF4, TNFSF8, TNIP1, TNIP2, TNK2, TNN, TNNC1, TNNI3K, TNR, TNS3, TNS4, TNXB, TOP1, TOP3A, TOR3A, TOX, TOX3, TP53I11, TP63, TP73, TPGS2, TPH2, TPPP3, TPR, TPTE2, TRAF1, TRAF3, TRAF3IP3, TRAF5, TRANK1, TRIM3, TRIM45, TRIM54, TRIM55, TRIM59, TRIM66, TRIM7, TRIP11, TRMT2B, TRPC4, TRPC6, TRPC7, TRPM1, TRPM3, TRPM8, TRPV2, TRPV5, TSHZ2, TSKU, TSPAN1, TSPAN13, TSPAN15, TSPAN18, TSPAN2, TSPOAP1, TSTD3P, TTC19, TTC3, TTC39B, TTC39C, TTC9, TTLL2, TUB, TUBA1C, TUBB4B, TUBD1, TUBG1, TUFT1, TUT1, TWIST2, TXNDC17, TXNIP, TXNRD1, TYR, UACA, UBA5, UBASH3B, UBE2H, UBIAD1, UBXN2A, UCN3, UEVLD, UFL1, UGGT2, UGT8, UMODL1, UNC13C, UNC5B, UNC5C, UNC5D, UNC93A, UPF2, UPF3A, UPP1, URB2, USP15, USP32, USP36, USP53, USP6NL, USP8, UST, UTP4, VAT1L, VCAM1, VCAN, VDR, VEGFA, VEGFD, VIPR2, VMA12, VPS13C, VPS13D, VSNL1, VSTM5, VWA3A, VWC2, WASF1, WASF2, WDR35, WDR62, WDR86, WEE2, WFDC1, WIF1, WIPI1, WNK4, WNT10A, WNT16, WNT3A, WNT4, WNT7B, WNT8B, WNT9A, XDH, XPO5, XYLT1, YAF2, YARS1, YDJC, YPEL1, YPEL2, YWHAH, ZAN, ZBED1, ZBTB16, ZBTB35, ZBTB47, ZBTB48, ZC3H10, ZC3H12A, ZC3H4, ZDHHC16, ZDHHC20, ZEB1, ZFR2, ZFYVE27, ZFYVE28, ZHX3, ZMAT4, ZMAT5, ZNF185, ZNF197, ZNF217, ZNF292, ZNF385B, ZNF407, ZNF408, ZNF469, ZNF507, ZNF516, ZNF536, ZNF654, ZNG1A, ZPLD1, ZSWIM5
